Gene lists read by software from the paper's tables and supplementary files (Rummagene). Names were converted to human gene symbols, whatever the organism studied; row order is not kept.

Genes (9): C2 C3 C4A C5 C6 C7 CD1A CD1C CD1D
Column: KMAB_A_2732787_SM5615.docx-1-Cluster; KMAB_A_2732787_SM5615.docx-2-Cluster

Paper: PMC13596884
